Paper: PMC13672845
Gene lists read by software from the paper's tables and supplementary files (Rummagene). Names were converted to human gene symbols, whatever the organism studied; row order is not kept.

Column: v1.xml-Table_1-Gene_of_rearrangement
Genes (8): BCL2, CCND1, IRF4, CCND3, ATM, MYC, MALT1, BCL6

Column: BLOODA_ADV-2026-019675-mmc2.xlsx-Table_S2-Supplemental_Table_S2_List_of_746_genes_with_rearrangement_occurrence_in_the_study_cohort_and_analyzed_for_prognostic_associations
Genes (743): CDK6, ESR2, USP44, PRDM14, NCKIPSD, BCL10, IGLL1, PIK3CB, ZNF24, ESRRA, TUSC3, YAP1, MDM4, RBM10, SOCS1, SOS1, CBLC, TIMP3, USP6, AUTS2, TLR4, SPI1, SSX2, PTK7, MEF2C, ZNF750, STAT6, SNX31, PIGA, DDX6, CDKN1B, KDSR, PLEKHS1, TNC, NUMBL, HIF1A, YY1AP1, BAZ1A, NCSTN, TSHR, EXOC2, CTNNA2, CUL3, ROBO1, FGFR3, RUNX1T1, NCOR2, SFRP1, FGF3, PGLS, IKZF3, CNTNAP2, MAPK1, GUCY1A2, TFG, FAM135B, AKT1, NRG1, IL10, CASP8, MAFB, MNX1, SOX11, PRKD2, CD22, FOXA1, AR, SEPTIN9, FHIT, NDUFS7, PDGFD, MARK1, PKD1L2, EMSY, SOX21, KMT2A, SOX17, BAP1, PABPC1, ERBB2, AFF3, JAK2, FAF1, DPYD, STX11, RPS6KA4, HSP90AA1, DNMT3A, FGF14, INPPL1, BCL9L, MYBL1, STAG1, RAD51C, BRIP1, SMYD3, ZNF521, XPO1, ZNF318, ATXN2, CDC73, VHL, NPM1, TNFAIP3, REST, CDC50A, AGO1, UPF1, ARID3A, TET3, CHN1, MAP3K7, BCLAF1, ARID3B, PALB2, MAST2, IL21R, POU2AF1, THADA, BCL9, CD274, LRP5, WDCP, EPHA3, HOOK3, BCL2L11, EIF4A2, IRS1, TOP1, FANCL, CARM1, SUFU, CYP17A1, POLD1, TMPRSS2, TNFRSF11A, FANCE, SCG5, SETBP1, LRP6, RICTOR, LYN, KDR, EP300, STIL, BCL2A1, ALK, CCNE1, SHOC2, LIFR, DST, ERCC1, SH2B3, NUTM2A, ANKRD30BL, DDR1, CYP2C9, CDH10, MAP3K6, GADD45B, BCL6, CCNC, NUTM2D, PBX1, SETD3, FAT4, KMT2C, MUSK, PRRX1, IGF1, BTG2, GSK3B, EPOR, BUB1B, NFKB2, ACVR2A, NTRK3, NFKBIA, PHF6, CYB5R2, AFF1, SSX4, TLX3, ERCC3, GOPC, NTRK1, NBN, RHOA, EPCAM, TNFRSF13B, HMGCL, EPHB6, PCDHAC2, MLH3, BATF3, GNB1, CYP2C8, HOXA11, EZR, GTF2I, PCBP1, FUT8, TBL1XR1, ABI1, HMGA1, ASH1L, ARAF, PIM1, DOT1L, KBTBD4, STK11, IL2RG, DCTN1, HOXA10, RB1, BAX, FANCC, RASGEF1A, SDHB, GPC5, FIP1L1, ARID5A, AKT2, MITF, FGF19, KDM4C, BACH2, ASPSCR1, CYP19A1, BRCA2, MYCL, ELK4, DDB2, RRAS, ETV6, GAB2, ANKRD26, SAMHD1, RAD51D, BCL11A, NCOA1, CD44, TMSB4X, CCDC50, CCND1, RAD17, ZNF544, MKNK1, FZR1, NOTCH1, DCC, FGR, MAP3K14, PRCC, TRAF3, ARID1B, GATA4, BCR, NLRP1, MTAP, LMO2, CNOT3, PGAP3, CDK4, NT5C2, DUSP4, HDAC7, MME, PGBD5, ZNF217, CBL, CNBP, PRKCD, GLIS2, BCOR, ABI3BP, SERPINB3, SIX1, MDM2, MLLT6, HLF, ECT2L, PDPK1, MLLT3, YY1, HOXC11, FAM131B, CHD2, TCF7L2, APLNR, CD70, KTN1, TNFRSF14, ADGRL3, PRPF8, TRAF2, VTI1A, IKBKE, USP8, WRN, FANCD2, IRS2, CTCF, PDGFRA, TEC, FGF10, FAS, ELL, TAF1, LMNA, PRDM2, ARHGAP6, GMPS, PIK3C3, RXRB, ABL2, TAP1, BRSK1, ADGRB3, MAF, CPEB3, DROSHA, GPS2, SLC22A2, SNX29, MDC1, FANCG, PIK3CD, PYCR1, S100A7, PRDM1, IGF2BP2, GIPR, GPC6, NFKB1, KAT6A, INSR, SETD2, E2F3, BIRC6, CDC25A, NUTM1, CLDN18, PIK3CG, FBXO11, LAMA2, NEK6, SDHC, MARK4, JAK3, GDNF, MYO18A, TRAF5, TRHDE, FOS, CENPA, PMS1, DDX3X, IL7R, SMAD4, MYC, FLYWCH1, FYN, KLK2, MAX, CRTC1, TGFBR1, CMPK1, SLX4, LCP1, ZNF526, FEN1, EBF1, CDH20, SYK, THRAP3, MLLT1, CDC42, CHCHD7, CBFA2T3, DAXX, UNC13A, SDHAF2, MAPKAP1, CDKN2A, CCDC6, FCHO1, GLI1, CDH1, SMAD2, MAML3, HOXA9, DIS3, E2F2, ELP6, PWWP2A, CCND3, IGF1R, PTK2B, EPHB4, MAD2L2, MTOR, PICALM, GABRA6, SOCS2, IGF2R, IGF2, NOTCH2, TCF12, TMEM127, SESN2, ZCCHC7, GRM8, NUTM2B, GPC3, SOCS3, RAG2, RMI2, SYT1, GSE1, OMD, AURKC, DDR2, CSF1, DDIT3, COL2A1, RPA1, RIT1, HERPUD1, PLCG2, STK40, SPECC1, MSH2, CHD7, FOXO4, TEK, SPRED1, EIF4A1, MPV17L2, DCK, IDH1, TCEA1, AICDA, ARHGAP5, ATCAY, KRAS, KDM5A, CHST11, MEF2B, KMT2B, SDC4, SHQ1, PLAG1, LZTS1, ATG5, GRB7, DDX5, MSH3, SESN3, MIB1, PHKB, MST1, CDK12, ATM, KLF5, EED, BABAM1, MBD1, REL, HIF3A, PRKACB, YPEL5, ERCC5, SSR3, YWHAE, SLC22A1, PPM1D, ADAMTS20, ITGAV, KLF4, NUP93, CD79B, PPP6C, KAT7, UGT1A1, ATR, CD209, NCOA2, PARP3, DUSP22, TNFRSF17, MOB3B, CSNK2B, SRSF3, PRKCI, PPFIBP1, HSD3B1, A1CF, PER1, CD276, FOXR1, ASXL2, BCL2L12, RGPD3, SLFN11, CYP2C19, WDR90, DDX10, CD79A, SERPINB4, CBFB, IRF8, ELF4, BCL2, EPHA5, RPS15, PRPF40B, RET, SRC, EPC1, IKZF2, PSMD1, SLC1A2, EPHB1, DNMT1, CAD, BMF, SMARCA2, SGK1, PREX2, RNF43, GRID1, SMARCA1, PTEN, BIRC5, SMUG1, ERCC2, IL2, PSMB2, IRF2, AGO2, SLC45A3, FAT1, PIK3R3, MAP3K13, GRIN2A, STRBP, GALNT13, SLC31A1, SESN1, MUTYH, CNBD1, PML, EPHA7, SPEN, TIPARP, PIK3R2, CDKN1A, KIF5B, SKI, KDM2B, INPP5D, HCAR1, THBS1, PRKDC, EPAS1, NONO, ERF, ARID3C, XKR4, POLQ, PBRM1, RXRG, MYCN, BCL3, KAT6B, ZBTB7A, PHF1, MED12, TSC2, FANCA, HMGA2, BCORL1, CD63, GTSE1, ERRFI1, FGF4, TRIM33, DENND3, SMARCA4, HDAC4, ATRX, ATXN7, GPHN, LCK, MAPK8, NUP214, TFEB, CSF3R, CYP2D6, ROS1, HDAC1, WDR62, SOX9, ZBTB20, ELN, CHD4, ACTG1, SMC3, FOXO3, CSMD3, GNAI3, CIC, HNRNPK, ALDH2, CDKN2C, IRF4, RPS7, ICOSLG, WHR1, DUSP2, CYLD, COL3A1, FOXL2, PMAIP1, FOXF1, FCGR2B, SMARCB1, NADK, KMT5A, BIRC2, VAV1, XRCC2, EIF3E, CD58, PLCG1, ANKRD24, U2AF2, MEF2D, PIK3C2B, BIRC3, PGR, PIK3R1, GNA13, ANKRD11, SPOP, RPL5, NOTCH4, PRKCA, PIK3CA, PPP4R2, UMODL1, ARID4B, CTDNEP1, BLOC1S3, GAS7, FSTL3, RAD51B, TAP2, KMT2D, LTB, PRKCB, ESCO2, HEY1, XPA, CACNA1D, FCRL4, ARID1A, ITGB3, TAF15, FRS2, ITGA10, IFNGR1, LASP1, CTNND2, NDRG1, MLF1, ZCCHC8, CLTC, IKBKB, RHOH, TNFSF4, ID3, PAX5, RAB29, CCT6B, CREBBP, MAML2, CIITA, MUC4, MALT1, PDS5B, EGFR, RAG1, DHX15, COX6C, ANK1, BCL11B, EGFL7, RECQL4, HOXC13, SDHD, FGF12, TAL1, KEL, RHEB, TNK2, RAD54L, RSPO2, AXIN2, LMO1, AURKB, SAMD9, CLIP1, FOSB, MYB, VTCN1, LEPROTL1, GREM1, RABEP1, AMER1, DPH3, SSX1, PAK3, AXIN1, MAP2K2, CEBPD, ARHGAP35, ARNT, TCF3, CDH23, FOXP4, ZMYM3, MST1R, PRKAR1A, ALOX12B, TFRC, FKBP9, NTRK2, ABCB1, LPP, NUMA1, BBC3
